Source: Rummagene, which extracts columns of genes from supplementary tables. Genes are given as human symbols even where the study used another organism, and not in the table's order.

Genes (2279): CSPG5 C2 SIX1 PXN PTGER3 ZNF844 TRAFD1 TMT1B IFI35 ZNF724 RYR2 HCN2 CDC20 BAIAP2L2 P4HA3 HELZ2 SLC11A1 LRRC45 SELENON GADD45B C8orf82 PTGIR HCN3 NPDC1 IFIT2 OTUD1 IL23A CSRNP2 BAZ1A FAT3 RAB8B NME4 PANX1 EDN1 ITPKB TMEM63B FAM167B SLA LGALS8 MARCKS ZDHHC12 IFNLR1 WASHC4 RHD HOXB4 PPP4R4 ONECUT1 GJB1 MRAP2 ESYT1 DENND3 NEU4 KIF20A TMEM268 MASTL TRPC1 USP53 GCFC2 PPP2R3B MAP3K7CL SHFL OAS2 RFK HSF2 IL11 SLFN12L C1orf21 CRHBP ZNF582 FAM167A GPR37 NIPSNAP3A FOXA3 ANO9 HAGHL TRIM2 LRIF1 SRFBP1 PKD1L2 DSTYK CLIC2 MLANA GATM CCDC122 HSD11B1L MX2 SCNN1A PI4K2B CACNA1A FAM135A MFAP2 GIMAP2 POLR3H CERK R3HCC1L DDAH1 PCYT1B GABRG1 LCE5A EPOR CASP1 CMPK2 FOXF1 C4orf33 DMGDH ATP4A REEP6 PIWIL4 ZNF419 OTOA LHFPL1 PPP1R14B C11orf91 SIGLEC9 LONRF3 TRANK1 USP43 TAPBPL CTSS CPEB3 BTN3A1 MNDA GBP4 FHOD3 LOC400499 LRP2 SPA17 NR1D1 PCDHAC2 LRRC73 DHX58 TOE1 SPAG9 RFX2 HSCB SHLD3 ADAMTS6 CD22 AMACR LAP3 RASAL1 PAPSS2 C3AR1 NOD2 FRMPD3 ENTREP1 ODR4 MIER1 TRMT13 MARCKSL1 CD163 GARS1 ZNF763 SOX4 BMP8B DDO CLEC11A SYNM OAS1 ADAMTS17 ASAH2B PRDM8 NUDT1 LRRK1 ZNF219 DLGAP5 KCNT2 GRAMD1B KRT17 STAP2 NME2 B3GALT2 SP100 ADISSP DNAI4 ZNF670 DNAJC25 ZMYM5 NEURL1B HAS2 MYEOV FAM135B CSAG3 ZFP36 CMBL PLXNC1 KCNMA1 NECTIN1 HDIP1 TP63 BMP2 LRFN1 SOCS7 NFXL1 AHNAK2 SLFN5 NDUFAF8 FADS2 PTPRR ARHGAP33 TDO2 SLFN11 HAND2 MYNN VAX1 CACNG8 EDNRA BCAT1 RND1 ARL2 GBP2 PPP1R1B TAFA2 MEP1B CRIP2 PPEF1 TMPRSS5 GTF2B NCAPD2 SMIM14 S100A4 TANK SLC12A7 ARL4A SERPINE1 CLCN2 GRHL3 B3GNT2 H2AC11 H2BC9 IRF5 NKX3-1 APCDD1L HTR7 ACER2 SDC1 MBP FOXD1 CCNA2 ASPHD2 SORT1 PRPF39 F3 GTPBP1 CASP4 SPTA1 SOX12 ACSBG1 ERGIC1 ANTKMT PSPN IFNA2 RASL10A CH25H CHAC1 LIPC PARVB KLF4 CCDC74B APLF ST8SIA1 FRRS1 SSBP4 PLEKHA4 PRXL2B GPR19 EIF2S2 SNTA1 PLEKHB1 CYP51A1 ADAMTS15 SH3RF3 TRIM38 NAT14 CMTR1 FOSB SNX33 RPS6KA4 ZNF358 KIFC1 FAM20C CYP2J2 H2AZ2 DAPP1 F12 ZNF195 GABPB1 TUBA1A GAS2L1 PTPRF PRX THEMIS2 CXCL16 PTGS2 MRPL36 DDX47 NIN GRIA2 TRIM5 C6orf141 ROMO1 RUBCNL AFG2B ZNF804A CR1L HLA-A SLC37A1 TMT1A PTHLH SLC7A7 PLPPR2 IRF2BPL KIF18B MYO1E DNMT3A ADAM12 EPHB4 TBC1D3L BLZF1 ZNF773 PCDH17 MICB BRI3BP AMPH BACH2 GBA3 KLHL38 NMI CLK4 FLT4 NUDT3 DCT PRAF2 FAABTP CD5L NPIPB9 ARHGAP9 CTSE BIRC5 BLTP3B RAPGEF3 ZNF469 C4orf54 WHAMM NRCAM EAF2 JUNB CFH RNF149 ARHGAP29 PLXNA4 KLHL13 NAV3 TRIM69 SPATA1 CBLN3 FTL MRGPRX3 CRAT RPL8 EXO5 OPHN1 RFX3 SEMA3G SFXN3 AFMID INO80D ZNF14 CACNA2D2 BIRC3 H2BC18 IRF1 BMP6 SYNGR1 BCAR3 ENKUR HDAC9 SLC8A1 GTPBP2 DNM1 LMTK1 CFB BST2 HDX ELOVL7 RSAD2 ZNF93 ADGRE1 GM2A SAC3D1 SLC18A1 BTN2A2 ZC3HAV1L IL1A CEACAM1 CEBPB KBTBD8 PINLYP GNB1L FOSL1 PIM2 TSSK3 SCARA5 ADAP1 IMPA1 ZNF267 ABHD2 SPATC1L ABCC9 KDM6B INPP5F ABCD1 GADD45A GAB2 NF1 PMAIP1 MAP4K3 IFIH1 KRT80 RIPK1 SEMA4A NAPA ICOSLG CITED4 RTN4RL2 TRIM59 HSPB9 CPEB2 PSRC1 IFNL4 MZT2B RASGRP3 ZSWIM4 LAGE3 EGR2 LMO2 COL1A2 PDE7B GDAP1 LHX8 STAT2 MTCL2 VILL CDHR3 UBTD1 ZBTB12 TMEM121 BRAF PLEC PRR7 SH3PXD2A CHORDC1 CAVIN1 KPNA5 SEC24A ARHGAP11A PRRG4 KDR PRR20G TBC1D22B PLAAT4 ZMIZ1 PRAG1 CTXND1 HCAR2 KMT5C SNX6 ASNS SERPINA3 CHEK2 TLR7 OR2M4 SLC30A7 HEATR9 MYH10 FAS GAGE2A NACC2 ZNF697 MPP4 CPED1 GPC5 MCL1 FYB2 PCK2 TYRP1 CD101 MTF2 THAP10 LOC102724428 MTMR11 DMRTA2 PDXP CNPY4 FSBP KCNN1 GSN IMMP2L VCPKMT FAM3B TAP1 PRKCD MMP15 IL1R1 RGMA EPHB3 MCF2L2 TRIB1 GATA3 PRR5 RHBDL1 EN1 PARP12 IL18BP PLCG2 ALDH5A1 LRRC37A ACHE ROGDI TNFRSF10B GTSE1 JPT1 ANKRD33B EGR4 RPS6KC1 PAPOLG IL7 AURKAIP1 CCNT2 GBP1 SLC16A6 ARAP2 TSHZ1 MLXIP SP140L TRPC4 CENPF ADCY9 LCA5 SIK1 HOMER1 ZRSR2 THUMPD2 AFAP1 CYTH4 IL12RB1 CA8 CRB2 PHF24 PTPRZ1 ZNF385B LRATD2 VCAM1 DNAH7 ZNF841 FRAT2 ITPK1 LRCH2 ASAH2 PTPRC PNPT1 TNFSF4 GRPEL2 ABCA13 ZNF766 IL6R CORO1A DUSP4 BCL6B FAIM2 ZNF681 GRB10 ACSM5 OLFML2A MAP3K8 RAB39A VAMP5 CPEB4 FLYWCH2 CDK2AP1 SRGN NSMF BRINP2 DDX60L BEST3 EEIG1 UBE2S HERC6 HDAC4 U2AF1 GRAMD1C GCNT1 DEPTOR ITGA9 MMP11 IFNA16 SLC4A8 NHP2 LUZP2 CCDC146 BIRC2 ADRA2A EPB41L4A PDLIM2 PLA1A SLC35F1 PITPNM3 CCNL1 PRKD2 ZMYND15 C3 ASPNAT TMCC2 PTX3 SEMA4G PAWR ADGRA2 SLC19A1 PYROXD2 SHISAL1 HLA-B TMEM160 SLFN12 CELSR2 PTPRE PRR11 DEPP1 CXCL3 OAS3 AMPD3 RNF157 RAPGEF5 ALDH1L2 KLKB1 FNDC4 HOXD3 FBXO6 AMOT GNB3 NOS1AP NIPAL3 TP53INP2 NMU BUB1B SMARCD2 SCAND3 ABCB11 PCGF5 ANKEF1 DRAM1 ZBED6 SELE FMNL1 NCF2 PRADC1 HOXB13 CDC25C MYO5A WWTR1 ZSCAN26 KICS2 LDLRAD4 CD83 PFDN6 NRGN BTG3 CHST1 TNFAIP8 LOC102723996 CDCA8 ATP5F1D PGCKA1 PLAAT2 CNOT4 KCNJ2 FGF12 SLC41A2 HMCN1 SLC2A12 NFIL3 PTMS NEIL1 COL4A3 CMTM7 IQCB1 DBP SLC16A2 PTCH1 MOV10L1 TIMP3 CBX5 CDKL1 NR5A2 TAMALIN PIGBOS1 EFL1 SHISA4 SAMD1 NRIP2 TFAP4 TIMM23B MYO3B B2M DUSP9 SLC34A3 AFAP1L2 SMARCA5 ARMCX1 ACP6 BTG2 FYB1 ARID4B STX11 PARP9 PALM KLF9 ABCB1 NFKB2 MOB3C C1orf53 BRIP1 IFIT1 IFNB1 RHBDF2 RUFY4 CCL3L3 IFNE LRRC15 TLK2 PREX1 TYW5 RBM39 WDR75 ABCA9 FFAR2 VEGFC APOBEC3D PCDHB7 XRN1 DUS4L INHBE TRIM26 TMEM150B MRPS34 MMD MMP13 SERTAD1 LRRC20 CNIH2 SMAD7 ZFHX2 DET1 SCARA3 MAP2K6 VCAN ISYNA1 TET1 LRRTM2 SLC38A1 CHRM1 KLHL6 OLFM3 PWWP3B TMEM38B CAMK1G OR2L13 MTCL1 MEX3A OMD MOSPD3 AVPR1A ENPEP DNAJB5 INCENP CSRP1 CSGALNACT1 STAMBPL1 EBI3 CHCHD10 ABL2 MSX1 RNF26 TUBB2A C6 ANGPTL1 CDH18 CYFIP2 SLC16A4 PACSIN3 RBP1 GARNL3 SLC16A8 FAM133B SLC9A7 PHF11 VWA2 REEP2 TENT2 ZNF273 ZFTA LCA5L TEKTIP1 JUN SAMD9 TYW1B CDCA3 COXFA4L2 SLC30A2 CDC14A ZNF485 FAP SLC44A3 UGCG ZNF44 FITM2 TMEM232 TNFAIP6 SDC4 ARHGAP27 SSNA1 CLTRN C4A PTPRG MAPK8IP1 SMIM11 PARD6A ANO3 ITGB7 H2AX PHACTR4 ILDR1 C3orf18 USP15 LURAP1 MAMSTR TNFRSF10A S100A1 SOX8 MXD4 TOM1L1 RGS22 FOXA1 SNX21 ZNF311 KCNJ10 FOXC2 CDK19 RUNX3 GAPDH PAEP IFNA10 ATP6V1G2 EPS8L2 PTGER4 PMP2 VANGL1 GAMT PLP1 RASEF SLCO4A1 KPNA7 PLCXD3 ANO2 CENPA TRMT11 CDHR2 SSBP3 AEN ZSCAN16 TROAP UNC13A UQCC5 FABP7 ZNF382 CT45A1 TBC1D3D DPPA2 STC2 PPM1K NEXN SAMD5 MAF EPC1 CAMK1 ANKRD13B FOXD2 CHRDL1 MAVS RHEBL1 GCH1 TNFAIP2 DPM3 DNAH6 IFNA1 MXD1 ZNF572 RAC3 BCO1 RELB TLE2 SLFN13 SLC45A1 COL4A4 CCDC181 ACTN2 EIF4EBP3 SLC2A6 OSGIN2 ALB PDK2 CD47 MAG TPPP3 TYMP SLC26A2 HOXB9 GAGE12E CPT1C UNC93B1 RTN2 IFI30 UBE2Z PLXNA2 PNRC1 MEGF6 USP18 CHGA RANBP3L CASTOR2 MSANTD7 MYC ICAM1 ADPRS KIF6 ATP5ME ELF1 RIMKLB DTYMK AHNAK CLK1 DDIT3 SERPINB8 IL6 RIMKLA CXCL8 DRC9 ISLR IMPA2 KNL1 ARHGEF2 PML TSPAN19 VPS37D FAM78B CHMP5 C1QL4 IFITM2 MOGAT1 CBX2 DNAJC6 F2RL1 SSUH2 FKBP2 IGIP FAM43B ENDOG PCDH7 PRC1 RTL9 PRRT1 FUT4 UQCC3 IL36B ZNF563 MLIP ATP8A2 SACK1G MRPL34 TMEM217 GLDN CYP1A1 SUZ12 APOL3 CEND1 CGNL1 PDZD7 SDCBP2 JPH2 SGCA GAP43 PRSS27 MARCHF7 HIVEP2 ADGRF3 S100B AGBL2 PXMP2 MB21D2 MAPK10 IL12A IL21R BCL2A1 LURAP1L NCOA7 ZNF155 ATPSCKMT TRIM63 LACTB GPR162 SLC24A2 GPC1 FXYD7 LRIG3 LAMA3 CTBS HNRNPUL2 NFKBIE RAB9A SMIM3 AKAP7 IL1B SNX1 PPP3CC XBP1 BAMBI PRKCH SOX2 ZFAND2A DORIP1 KCNN4 TNFSF18 CENPE KRT7 RAPH1 PLEKHG6 TMCC3 MEGF9 TTC27 PXMP4 CCL2 ANKRA2 NIM1K ZNF334 FBXO39 CTXN1 SEPTIN6 HMSD GFPT1 NINJ1 MKI67 GPR176 FGF5 ORC6 SERPINB2 INTS12 PAPPA ZBTB32 SHOX2 STUB1 CSF1 OSR1 IRF2 ARHGAP30 SCNN1G TGIF2 ZC3H12C ATF3 FTH1 CD163L1 DUSP5 ADM5 UTP15 FAM222A DENND6B PCDHB12 LPCAT2 TKT PIWIL2 N4BP1 PLEKHF2 CCDC148 IGFBP6 CDC25B LRRC49 TCF3 SAMHD1 KIF20B RAB26 SLC33A2 RGS20 UBE2L6 IQGAP3 MAZ TP53BP2 ANKRD1 MLKL DKK1 NECAB1 CREB3L2 ARHGEF9 APOL1 TRAF1 DCAF11 C2CD4A ALKBH7 ACACA ZIC1 FAM184B IRAK2 ADAMTS20 FSTL3 AURKB LAMA1 ENPP6 SH3RF1 C3orf38 CHRNB2 TCF7L1 CHMP4C HPN GABRE DHRS3 USP25 CCDC194 GREB1 ARL5B PRRT2 ST8SIA4 KDM6A MYL12A SLC27A4 EFR3B NFKBIA CP CCL3 TNFAIP3 ARL2BP CFAP251 TMEM256 GPM6A CDK7 LDHAL6B REEP4 FILIP1L ZNF675 FRMD4A LGMN PCDHGB7 CMTM4 ORAI2 COX6B1 HSPA6 SLAIN1 SLC27A6 FOXL1 DBN1 TAF4B RBM47 GAS1 SLC35G2 RAB30 CBS SELL KIF14 DHRS13 PDGFRL ABCA10 TIPIN C3orf52 SPHK1 PCDHB5 ACE2 VKORC1 IL20RB BEX1 SALL1 FAM81A PARP14 LRRN2 SAR1A CIMAP1B PNLIPRP3 BCL10 IFNA8 YARS1 FLRT2 KIF5A AJUBA H3C8 C1orf226 S1PR5 HOXB3 NOVA2 IFIT3 ZNF280C SERPING1 TMEM200A PLCB4 SPOCD1 C22orf23 SLC25A28 ARL14EPL SOCS1 OPTN NBN VGLL4 PIK3R5 SP140 MYPN KYAT3 PLEK CFAP54 TRA2A SQOR UBE2C UBA7 ADAMTS12 SLC8A2 VXN ZC3HAV1 RASGRP1 MED12L NRBP2 ZNF354A PITPNM2 FGF2 GPHRB CYP27C1 MYH16 TFAP2C GBP5 ZC3H12D SH2D5 ACTR3B TRIM9 RICTOR PCDHB11 CSRNP1 PTPN2 IFNL3 NUB1 MOBP TRIM67 ATP7B SEMA3D MTHFD2 TTC39B STK11 INTS6L PRRT3 CASZ1 NPIPA6 STK32B LTA KMO IFI44 IFIT5 NPFFR1 IFNA21 CCDC174 ZNF362 EREG ZNF350 CFAP73 UPP1 GORAB LRP1 LOXL1 ZUP1 SEPTIN1 DENND5A PARP10 UBA6 IFI6 SLC25A23 SLIT2 DSC3 PAX5 ROR1 HOXC9 POLR2F LSMEM1 ISG15 EXOC6 TOGARAM1 SLAMF7 LOC122455342 SV2B CPNE8 IL27 AKNA WDR91 KLF10 ANGPT2 CAPS ATP8B3 RSRC2 NME3 MT1E ZNF442 CASP8 CARD16 ADM2 DDAH2 CASP7 FMO4 CXCL10 SDCCAG8 WTAP SCN3A CLDN4 IFITM10 ZSCAN12 CHST3 TRIM21 PATL2 ACKR1 AKAP12 ZNF627 AQP3 MORC3 ECM2 LEF1 FNDC3A AEBP2 PKP1 C16orf86 CCNB1 NUDT8 LDHA FARP1 TNS1 IL32 CYP27B1 ATP6V0E2 CDC20B APOL6 B4GAT1 TLX1 RAB6B ITGB4 ABCA2 TANC2 ERN1 SLC27A5 CYTH1 TIPE1 TBX2 FOXL3 PLD6 EHD3 GSTA4 NUSAP1 HNF4G SMURF1 RASGEF1B SH3BP5 CALHM5 MUC5B TTC39A SH3BGR ABHD12B YY1AP1 CSAG2 SYT12 SSTR2 ROBO4 DNAJB4 ZNF610 C6orf58 PBXIP1 MAP3K14 PSMB9 CNTN1 HRH1 CCNB1IP1 NID2 KIF4A ZNF185 CDH4 YPEL2 IL17RD SCUBE3 AKR7A2 ZNF619 SALL2 PLEKHA6 WARS1 ARHGEF39 AOX1 EXOC3L1 SACK1D NFE2L3 MXD3 PINK1 KANK1 IL34 NAMPT PDZRN3 SLC29A2 HTR3C FNDC10 TNFSF13B BANK1 SAMD9L TNFRSF11B CISD3 SIDT2 GNAO1 RGS14 HLA-F ODF2 KCNH8 CHML SNRNP25 TUBB4B COLEC11 ANKRD26 SPMIP4 CCDC124 ZHX3 NUPR1 BMAL2 SIGIRR IRX1 CCSER2 ZNF502 MITD1 GFRA1 G6PD MYRF RNF224 B3GALT5 H2BC6 LIPE WFDC5 ATP8B4 SYTL3 GNG4 NDUFAF5 TRIB3 ACKR4 GLT8D2 SEMA6D TKTL1 ZPLD1 RTP4 HELQ DUSP16 GATA6 ST8SIA5 LONRF2 CCDC34 NDST1 IL15 SLC5A9 HES4 CCDC167 ZNF484 CLEC4M ZNF695 CRIM1 SPINK1 HCFC1R1 SNED1 PCDHA6 SGIP1 TMEM106A CAT TNFRSF19 CYP20A1 RERGL ASIC1 PYHIN1 RAB40B TNIK CCDC107 TRAF6 BOLA2B APBA1 ISG20 STK40 ARID5A SLC22A4 CCDC78 ZNF543 IFITM1 ZMIZ2 FGF14 RFFL NFKB1 SERPIND1 SECTM1 PATL1 MFSD2A RNF144B ARL14EP LGI3 IFNW1 PARP8 NRG1 ALPK2 SLC4A10 TNIP3 CFAP57 EBF3 PELI1 FCMR VWA1 TDRD7 GREM2 GNG7 PHLPP1 CHST6 BMF IL18RAP P2RY12 S100A6 SCN1B CEP131 SLC6A9 TAGLN SPATA31A1 APOBEC3G NMB YPEL3 VEGFA PRICKLE1 MNX1 DIRAS1 GJA5 PPM1F TAF1A JAM2 CCL4 EPSTI1 AKAP3 TBX19 GPM6B P3H3 KCNA2 TULP2 SH3RF2 OR2I1 AMIGO1 MYLK3 CD40 C21orf91 TRABD2B ITGAM ZCCHC24 QPRT CNTRL PAX3 SLC2A11 UBALD2 METRN AIM2 DTX3L SLC6A6 NAT1 ABTB2 KLHL3 SRPK2 SMTNL1 LSM7 IFITM3 SLC25A25 CLEC18A RAB39B CREBRF PAPPA2 EEF1A2 C1S SEMA6B RAET1L TNFRSF12A ZNFX1 CA14 TJP2 CCR1 CD274 TNN MRPL39 POLR2L SPAG5 FHL3 SDSL LAD1 RGS4 CBX6 SCD FSD1L ZNF878 TMEM59L RND2 NT5C3A CDK17 ZNF428 L3MBTL4 SESN2 MZT2A RAB3IP BMAL1 LZTS1 MPG THRA NOC3L DPP4 ZNF189 CTNNBIP1 NAA38 AKAP5 RAMP1 MRPL12 SLCO4C1 GCSAML TRIM48 ZNF136 ING3 PCDHGC4 VASH2 B3GNT7 PUS7 LDAF1 NCOR2 RRAS2 TBK1 EEF1AKMT4 NBPF12 BCL7C ZNF699 KLHDC8A DGKE RNF19B SHC3 IMPDH1 ANKRD9 RCVRN CCDC117 PLA2G4A AFP RBM7 APOBEC3F TRIM22 FAM117B HR TNS3 EGF SOX10 RNPEPL1 ZDHHC13 RPS2 CYP3A5 MNT DKK2 CNTNAP3C SPRY1 RAB3D TOP2A MAPT RNF213 SYPL2 TAS2R1 IFI44L CCNF UNC80 SUPT20H HARS1 ZNF461 IFNA5 DYRK3 KCNK5 NIPAL1 IL17D MPZ EPB41L1 NFATC2 SNAI2 OTUD4 MREG CCDC68 CCDC106 LIPT1 SLC9C1 CTSO COL2A1 HSBP1L1 MAP1A RIGI UBE2B SLC25A10 COQ10B STAT1 IFNL2 ALOXE3 ANKRD30B CYB561A3 MLST8 ELL2 ID4 STAT5A FGF1 AIF1L RIMS2 LIF TMEM40 ZNF222 SETD7 ZBED5 SPAG1 AADACL4 CCNB2 PMEPA1 HSH2D CGAS CREB5 ASB11 KLF5 IL7R GPC6 PIK3AP1 LMTK3 NKAIN1 BNC2 ZNF821 TNFRSF9 HERC5 STAC3 TIMD4 CALM3 CYLD PON1 EXTL1 AP5Z1 INTS6 ZBTB6 BTN2A1 KLHDC7B OST4 TLR1 MLEC TUT7 ATF5 IL4I1 LINS1 CCN1 KCND1 HTATIP2 SLC6A15 IFNA13 CPNE2 OPN1SW LAMC2 ACSL5 NUDCD1 PPP1R15A WNK4 SAV1 KLF2 CACNA1D EED TLE3 TBC1D16 NECAB2 ZNF124 REL ZNF75A GDF11 NT5DC2 NUBP2 TAF10 IRF7 DAG1 ROPN1 ITGA5 B4GALT5 CGREF1 FOXJ1 SACS FBXL16 AGTR1 RPUSD3 ABCA5 KPNA2 USF2 KNSTRN TNFRSF1B PLEKHH1 IGSF3 TMEM161A PSMB10 YBX1 BCL2L14 TIFA RCHY1 TXNDC5 LCP2 PERM1 TEKT2 MACROD1 TRIB2 TFPI2 SLC27A3 SOX30 VEGFB CCNJ PSME2 TTYH3 LTB IQCE CALCRL ZNF674 DNAI3 PPP2R5D ZNF140 HLF MYL6B HEXD HCAR3 FAM241A COL22A1 SULT6B1 IFNL1 ZHX2 AZGP1 KCNAB3 ANO1 PCBD2 IFI27 GPR68 PIP5KL1 FAM171A2 JAK2 FOSL2 ZNF416 ADGRG1 SLC23A2 CENPS CDR2L STX10 ERBB3 GASK1B PLCXD2 KANSL2 RADIL KLK10 IL22RA1 LFNG CLEC17A TTLL6 SORBS3 AMOTL2 CLCF1 CEBPG ASPM CCDC59 FGFBP2 OGFRL1 ANGPT4 LGALS9 AKR1C2 NCR3LG1 SLC9A4 APBA3 MMP16 DYNLT1 TPX2 INKA2 CCN2 CILK1 PHF19 ATP10A RPL7A NEK2 BATF2 GPR155 SYNPO2 DACT1 HELB MAFF UBN2 CSF3 RNF19A ZDHHC23 STX12 C19orf12 PHLDA3 SLITRK5 CETP LRRC75A MYCN N4BP2L1 PLK3 NR4A3 WDR54 TPD52L1 IDNK FSCN1 TMEM38A HS3ST3A1 SLC6A12 TACC3 STARD8 FBXO2 HROB TMEM178B FAT1 GBP3 PNP QPCTL MARCHF2 TRIL DACT3 BEGAIN ATP10D NLRC5 IFNA7 CHADL MRPL24 LIMD1 TGFA RNASE7 CD38 MIDN PIF1 ANXA9 NHS PCDHGC5 XKR9 KIAA0040 PPP2R2A PDP1 SAMSN1 LIMA1 ETV7 MYL5 ROPN1B SUSD5 CCN4 BACH1 PTGFR IQSEC3 RBM43 TSLP ZC3H12B CCDC85C TNFSF10 SGMS2 CARS1 ZNF771 CDK20 IL24 IDO1 ANGPTL6 SIX4 PI15 QDPR IFNA17 TMEM62 IQGAP2 UGT3A2 LRRN3 SDK2 MT1X MICOS13 ZNF620 GCNT4 GCNT2 GNAZ NPTXR PCDH18 SPRR2D EPHA4 TUBE1 RGS2 PBX1 C1R MEGF8 PPA1 IL18R1 CFAP69 SWT1 PLSCR1 TXNL4B HJURP NDRG4 SRXN1 SERPINB10 LAMA2 CHST2 CCL5 TRIM36 SESN3 MICAL2 SRGAP3 CASP10 NUAK2 ZNF451 THAP9 GDA AKR1C1 NDUFB10 SAPCD2 HMMR ERICH3 ZNF613 POU2F2 ADCYAP1R1 PROX1 ADPRM NFKBIZ EFCAB5 FREM2 KYNU CACNA2D1 TSPAN11 TGM4 ANXA10 SHROOM2 ARC PDK4 SLCO5A1 GMPR FZD4 BEST1 ZNF799 AKNAD1 NECAP2 TRIML2 CA13 OLFML2B CACNA1I DENND4A PHF7 LRFN5 CA3 PLA2G4C LRRC37B ANKRD31 BAIAP2L1 ZNF254 DCP1A ZNF441 STAT4 HCLS1 RNF207 H3C6 TAC3 APOL2 RNF138 TMOD2 LMNB1 ZFP69B SDR42E1 TUFT1 IKBKE PLK1 VMAC ERAP2 FOXL2NB FZD2 SYNGR3 PDZD2 KREMEN1 AZI2 ALDH4A1 SNX16 AK1 IGFBP5 ARMC2 DUSP8 MED13 AGL PCDHGA11 ADAMTS4 CMKLR2 NUMBL GLI4 WFDC1 HLA-E NRG2 NEK11 UCN2 RNF114 IL16 UBQLNL PTGER2 HBEGF HTR4 DEPDC1 ATP2B4 CXCL11 GLP2R BTN3A3 SLC22A17 PALM3 POLR3C BTBD2 LAMB3 DDX60 GPBP1 ERVFC1 TAP2 FXYD3 NOTCH3 SDC3 RIPOR2 ADSS1 SP110 SLC29A4 TCIM EFNA3 BCL2L13 LAG3 BTC TAF1D HMG20B ZNF506 BEX2 NRP2 TMEM81 PRUNE2 C19orf18 ZNF583 ZMAT1 SCN9A TNFRSF21 PKNOX2 PLA2G12A ROM1 GPSM2 VAT1 ANKFN1 SUMF1 RXRG MAGEA2B FAM78A AKR1C3 STON1 PIMREG EGFL6 SERF1B KIF26B NEURL3 MOV10 MAOB FZD7 TNIP1 IER5L TSPAN2 THEMIS PTGFRN RNF6 PKHD1L1 HSPBAP1 ZC3H12A CXCL1 RNF130 DLL1 WNT1 PYGB TICAM1 PRLR RIPK2 STAC2 HIP1R SH2D1B CCL20 LMNA PLEKHG4B LSR CLEC2D ZNF829 EHD4 PKD1L1 IL4R MRPS31 SLC15A3 BBC3 ELAVL2 IL10RA XAF1 IL1RN SHROOM3 CCR10 HTN1 PCYOX1 RNF125 SLC16A9 PDCD1LG2 LOC102724023 NBEAL1 MAGIX PTBP2 CALHM6 TBX6 POGLUT1 GMNC CD34 BLTP3A MYD88 DEPDC7 UBL4A PDCD2L DDIT4 SKIL AIPL1 AURKA PSME1 MXRA7 TNF ZSWIM3 MAFK ALDH1A3 NTN3 ENTHD1 UVRAG STOX2 TTC9B MAGEB16 RAB27B PSMB8 TTYH2 ZNF19 SLC2A13 FHAD1 TTC3 SLC1A3 GRIP2 PAIP2B CSF2 E2F7 EXOC3L4 C17orf67 NLRP3 NOCT IFRD1 GDPD1 CCL28 ZNF430 FDCSP TRPV4 GCA PRIMA1 CDKN2AIP IGFL4 PNO1 VASH1 SLC5A3 TLR3 CPA2 HLA-C WDR86 OASL ZNF433 ZNF468 LHFPL2 NQO1 IL15RA KIAA0930 SMTN HMGB3 TMEM229B IKZF2 ZNF571 HTR3E MINDY1 CTH SPRY4 NDUFA2 CELF2 IQSEC1 SYDE2 XKR5 EPC2 LETM2 RNF150 HDGFL2
Column: Table1.xlsx-LN229vsLN229_NDV_deg_all-Table_S1_Differentially_expressed_genes_log2_FoldChange_1_padj_0_05_for_LN229_vs_LN229_NDV_contrast

Paper: PMC12053153 (part 1 of 2)
